Source: Rummagene, which extracts columns of genes from supplementary tables. Genes are given as human symbols even where the study used another organism, and not in the table's order.

Genes (5): MMP9, BCL2, EGLN1, GAPDH, FOXP3
Column: 41434_2020_151_MOESM1_ESM.docx-1-Gene
Caption: Gene Pharma (Shanghai, China). The sequences of synthesized oligonucleotides were listed in Supplementary Table **S1**  supporting information

Paper: PMC7445782
